Source: Rummagene, which extracts columns of genes from supplementary tables. Genes are given as human symbols even where the study used another organism, and not in the table's order.

Genes (183): MAP2, DRD1, BCAS1, SAMD14, CNTNAP4, SCN2B, CDH10, NSG2, ASIC2, FABP7, HRH3, CADM2, KIRREL3, SNAP91, CA11, AGAP2, POU3F3, HTR5A, CAMK4, SLC35F3, GABRD, KIAA1549L, GRIN2A, GRIA2, NRGN, LHFPL3, SLC1A3, PRG2, APC2, CACNA1B, APLP1, GFAP, NRXN2, BCAN, MYT1, SEPTIN3, ATP2B2, JPH3, SCN1A, GPM6B, OLIG2, ATP6V1G2, CACNA1E, KIF5C, TUBB4A, OLIG1, OPALIN, SYP, GRIA4, SYNDIG1L, CDH8, GRIK1, ANKS1B, GAD1, HCRT, KCNJ10, GABRA5, MCF2L2, KIAA0319, ATCAY, GRM1, C2orf80, TH, DLGAP1, GABRA2, HTR2C, CHRNB2, PTPRZ1, GPR37, SRRM4, LINGO1, GAP43, GABRG1, OTX2, ATP1B2, MOG, SLC1A2, NEFM, RALYL, KCNJ4, KIF1A, GRIN2C, KCNA2, SYT4, CAMK2B, LHX1, PNMA2, SLC6A3, SLC6A1, MAG, GRM3, CTNNA2, ASPHD1, CAMK2A, HECW1, GABRA1, VAT1L, SLITRK1, DLX1, ATP1A3, NR2E1, AQP4, DLL3, ST18, ACSL6, EN2, OTOF, CRH, KCNQ2, LGI3, CACNA1A, STMN4, NKX2-2, SCN2A, CA10, GPM6A, SLC12A5, ELAVL3, DNM1, CPLX2, MOBP, GLRA2, GRIK2, ZNF365, HPCA, KCNA1, S100G, KIF5A, GABRA6, SYT2, SYN1, INA, LGI1, CBLN2, CNTN2, SV2A, MAPT, RTP5, SLC4A10, MPPED1, RIT2, SMIM45, DCX, NEFL, KCNQ3, GRIN1, SNAP25, LRFN2, HTR6, FUT9, PRKCG, GRIA3, GRIA1, PLPPR1, RIMS1, VSNL1, SNCB, ZFP57, KLK6, SYT1, GRIN2B, CELF4, CYP46A1, B3GAT1, CTNND2, KLHL32, APBA2, GABRB2, GABRA3, NKAIN2, FOXG1, KCNV1, CNTNAP2, SH3GL2, DIRAS2, MEGF10, RGS7, CDH9, GABRA4, ZIC1, DNAJC6, GABRG2, STX1B
Column: gkab987_supplemental_file.xlsx-Brain-specific_genes-Table_S1_A_list_of_192_brain-specific_genes_in_association_with_brain_diseases_drugs_chemicals
Caption: are brain cell markers, 373 are CSF associated genes and 94 are brain-specific proteins (**Supplementary Tables S1–S5**)  Click here for additional data file

Genes (76): HLA-DQA2, COL13A1, GFRA3, CHI3L2, HCRT, RELN, COL19A1, CA9, DIRAS3, SYT2, PTGER4, SLC45A3, GPD1, FIMP1, LRP2, TMEM114, UBASH3B, DNAH17, GABRA6, OPRM1, ESPN, LHX1, DRD3, EN1, FAT2, SLC17A6, KCP, TF, HLA-DRA, HLA-DQB2, CXCR4, GJB1, DMBT1, EN2, JPT2, FOXA1, CDH15, ADAMTS12, MAG, MOBP, ZIC1, MTNR1A, CARTPT, MOG, RGS1, VWA5B1, OTX2, VSIG8, HLA-DQA1, EOMES, LGR5, KLK6, MDGA1, HOXA3, LEMD1, TLL1, CADPS2, SPP1, MRLN, CHN2, TH, CHRNA3, SLC5A5, PRG2, CDKN1C, TRH, DHCR24, PAX2, FA2H, ADAMTS16, ELOVL1, H4C1, GABRQ, SLC6A3, DDC, CD69
Column: gkab987_supplemental_file.xlsx-Brain-region-specific_genes-Table_S2_A_list_of_91_brain-region-specific_genes_in_association_with_brain_diseases_drugs_chemicals
Caption: are brain cell markers, 373 are CSF associated genes and 94 are brain-specific proteins (**Supplementary Tables S1–S5**)  Click here for additional data file

Genes (134): POLR2F, EFEMP1, SGCG, DHCR24, SLITRK1, MRTFA, NDRG2, TUBB, ADAMTS4, SLC1A1, SLC17A6, MS4A6A, GRIA1, PCDH15, SOX9, VIPR2, CD81, MIF, SLC30A10, ZCCHC24, ASCL1, RELN, FOS, GAP43, ABCG2, GRIK2, CNTN1, PLPPR1, CD86, PGAP3, ITGA4, FTH1, TGFBI, SEMA6A, FOSL2, CD68, PIM1, MAP2, LGR5, DPYD, FABP7, HLA-DQA1, NHSL1, SLC22A5, MAML2, OPALIN, SLC1A2, MYT1, PRG2, KLK6, RNF43, PDGFRA, GRAMD2B, GRIA4, PHLDB1, CXCR4, HLA-DMB, VSIG2, SAMHD1, NPPA, RTN4, NFKBIA, BMPR1B, ACSL6, LMF1, KIF21A, GPR37, FPR3, SPOCK1, CIB1, SCD, ADRB2, ADGRG1, OLIG2, ZEB2, ZDHHC9, KCNIP3, CD40, SERINC5, NGFR, ZFP36L1, TUBB2A, GLIS3, DCX, IQGAP1, AIF1, HGF, LRRN1, LRIG1, GJB1, EGLN3, PROM1, CCL2, OLIG1, FA2H, L1CAM, IL6, MS4A4A, GRIA2, TUBB4A, SORL1, EGFR, LIMS2, MARK4, FGFR3, HIF1A, LNX1, A2M, ADORA3, SERPINA3, PSAP, ALDH1L1, C5AR1, MAG, TSPO, HSPB8, GRM3, METAP2, IL1RN, BIN1, BMI1, TOB2, SLC1A3, SPON1, EDNRB, HEY1, CLU, BHLHE40, NFIA, TUBB3, GRIA3, GPR65, FOSB, GRIK5
Column: gkab987_supplemental_file.xlsx-Cell_markers-Table_S3_A_list_of_134_cell_marker_genes_in_association_with_brain_diseases_drugs_chemicals
Caption: are brain cell markers, 373 are CSF associated genes and 94 are brain-specific proteins (**Supplementary Tables S1–S5**)  Click here for additional data file

Genes (373): FYN, NOTCH1, CD27, PIK3CG, NTRK1, RAC1, HBEGF, CLIC1, IL12A, CCNB1, CD200R1, NTRK2, MICB, PDCD1LG2, MDK, ANGPT4, EPHA3, BCAN, ITGB5, CA4, ERBB4, DDC, CA1, CST1, L1CAM, RTN4, IL17D, SLAMF6, GPC3, GFRA3, CD274, BST1, FGA, EPHA2, MDM2, FGF17, PIK3R1, SCARB2, PRKCG, GSK3B, HTRA2, LAMC1, F5, PRKCB, SLAMF7, CBX5, CST3, TGFB2, SEMA6A, PLA2G7, CA13, EGFR, IL22RA2, LCK, CTSH, YWHAG, CFD, MMP9, KAT6A, CCN4, MMP8, IL7, TIMP1, ACP5, COL18A1, IGFBP4, ITGA2B, CD86, MAPT, CDH15, IL2, PRDX5, OSM, TBK1, SEZ6L2, MAPK1, IL13, APP, SPTAN1, EDAR, NOTCH3, BMX, SELP, TNFSF14, MMP2, CFB, TNF, ARSA, IGF1R, CDC37, PTGS2, EHMT2, IFNA2, EPHA1, FGFR3, IL1B, ICOSLG, KPNB1, CA10, ESAM, IL20RA, PTN, KRAS, ITGA1, CD48, RET, PPP3CA, MMP1, GPT, GPC5, SEMA3A, PRDX1, IL6, METAP2, IL17B, CDKN1B, SRC, BTK, CRIPTO, HAVCR2, FCER2, NAPSA, CNTN2, FN1, LAMB1, MICA, MMP3, PRKCA, HSPD1, NCAM1, EPO, VEGFA, ANGPTL4, CTSD, TNFRSF1A, ANXA1, HGF, MMP7, CRK, DDR1, CHEK2, B2M, SPOCK1, MMP17, LRRTM3, LY86, CSTB, CKM, CD55, IMPDH1, DKKL1, BCAM, LGALS3BP, INSR, MMP12, TNFRSF14, ARTN, MET, TYK2, MMP16, FGF10, CXCL8, F7, TEK, FGB, PCNA, KIR3DL2, EPS15L1, JAM3, CA2, FGF2, CAT, JAML, C2, PDE7A, FCRL3, PTK2, CCL2, CCDC80, PRTN3, BRF1, MAPK3, ERBB2, AIF1, CTSB, PLAT, IL4, NR1D1, KDR, PLK1, NGF, IGF1, TLR4, PYY, IL10RB, CA9, NOTCH2, HINT1, RPS6KA5, PAK3, BCL2, RPL10, APOD, LYVE1, CSNK2B, SERPING1, FRZB, LTA, PTPN11, TG, FST, NCR3, PIM1, CHIT1, IL22RA1, APOE, BDNF, ADSL, HS6ST1, FGFR1, VCAM1, IL23A, PAPPA, PLXNC1, POMC, TPI1, JAM2, GRN, LEPR, CD70, CASP3, SPON1, CSNK2A1, ADAMTS4, C3, FGF12, CCL22, NTRK3, PDGFRB, CDH3, ALCAM, COTL1, IL19, LEP, IFNGR1, PKM, CKB, CAMK2D, PDGFA, NAMPT, FTH1, SERPINA1, MPL, TGFBR3, TGFBR2, AGER, LDHB, ESR1, PTEN, AURKB, NID1, SOD2, PSMA7, F2, A2M, BCL2L1, EIF4A3, UCHL1, CHEK1, SPARCL1, CNTN1, PIK3CA, RB1, SERPINA3, EIF5, PGK1, JAG2, ADAMTS1, MPO, CAMK2B, FCGR2A, PLAU, TF, TPM1, LIFR, CCL5, MMP10, CYP3A4, TIMP2, TGFB1, GSTP1, IL12B, AURKA, SLURP1, NRXN1, PDE4D, ITIH4, LAMA1, CA7, FGF20, HSD17B1, CA6, MIF, TNFSF4, BSG, CD33, BCAR3, GFRA1, JAG1, KIRREL3, CDON, HSPA1A, LTBR, IGF2R, ITGB3, CD4, BMP1, PDE3A, ALB, VWF, LMNB1, TGFBI, PTK6, PSMA1, EFNA5, SELL, WNT7A, KLK6, LCORL, INS, CA3, FTL, GFAP, LTB, CLU, BIRC5, NCR2, CTLA4, H1-2, CNTN4, IDE, NCK1, GPNMB, MSN, CPNE1, TIMP3, CAMK2A, FAM107A, BMPER, PARK7, CD226, NRXN3, C4B, SCARF1, MMEL1, ADGRE5, IL18BP, IL2RA, F10, NLGN4X, CYCS, IL15RA, VEGFC, SOD1, TNFRSF12A, SIRT2, LGALS3, HSD17B10, C4A, TPO, CDK5, DLL4, IL7R
Column: gkab987_supplemental_file.xlsx-Cerebrospinal_Fluid_Proteins-Table_S4_A_list_of_373_CSF_associated_genes_in_association_with_brain_diseases_drugs_chemicals
Caption: are brain cell markers, 373 are CSF associated genes and 94 are brain-specific proteins (**Supplementary Tables S1–S5**)  Click here for additional data file

Genes (94): LRRC4C, CELF4, DNAJC6, BCAN, KIF5C, GNG7, HTR2A, GABRD, CACNA1E, SV2C, SYT1, SOX2, ATP1B2, ZIC1, NEFL, GRIN1, GRIN2A, KIAA0319, SYT2, CADM2, STX1B, CACNA1A, STXBP1, ARNT2, SYT11, INA, MOG, ATCAY, GAD1, GABRA5, LRFN2, SLC12A5, SCN2A, GABRA6, SNCB, TPH2, HCRTR2, GRIA1, GABRG2, SYP, GFAP, DRD1, LINGO1, GABRG1, KCNA1, SNAP91, GABRA1, UCHL1, MDGA1, ELAVL3, SLITRK1, PNMA2, PCDH19, GABRA2, GRM1, PRKAR1B, RIT2, OLIG2, CDH9, NSG2, PRRT1, SH3GL2, ATP6V1G2, RTP5, SERPINI1, GAP43, DNM1, GABRA3, GPM6B, MOBP, KCNH1, GNAO1, SLC1A3, OPALIN, DLG4, SLC17A6, MAG, CPLX1, GABRB2, ENO2, GPM6A, SNAP25, PTPRZ1, MAP2, APLP1, NEFM, GRIA2, KIF5A, SKOR1, KCNA2, NRGN, SLC1A2, SYN1, LLGL1
Column: gkab987_supplemental_file.xlsx-Brain-specific_proteins-Table_S5_A_list_of_215_brain-specific_proteins_in_association_with_brain_diseases_drugs_chemicals
Caption: are brain cell markers, 373 are CSF associated genes and 94 are brain-specific proteins (**Supplementary Tables S1–S5**)  Click here for additional data file

Genes (64): CXCL8, FAS, OSM, PCDH15, LRRC4, NOVA1, WNT7B, TP73, SRRT, ACKR3, CCL2, GFI1, MACC1, TEK, FTL, PDCD1, MMP9, MKI67, KLF6, ANGPTL4, MSN, PDPN, ARHGEF5, AVIL, TUG1, AQP1, EGF, TMEM140, PDE4C, HSPB1, FTH1, ADAM29, GATA3, CEBPB, TRIM24, LIF, IL6, JAG1, EZH2, C3, MGMT, NFIA, HPSE2, LY6K, PLXNB2, AKAP6, MIB1, CDK4, PRKCG, SLC16A1, IMPDH1, RNASE2, DIRAS3, RB1, RFX3, CCL5, PRDX1, MIF, TGFB1, CDKN2B, FMOD, ENO1, BCL2L1, CHI3L1
Column: gkab987_supplemental_file.xlsx-UDGs_glioma-Table_S6_A_list_of_65_glioma-associated_UDGs
Caption: are brain cell markers, 373 are CSF associated genes and 94 are brain-specific proteins (**Supplementary Tables S1–S5**)  Click here for additional data file

Genes (229): BAG3, SLC39A8, TCAP, MMP10, CBFA2T3, NR1D1, EDNRB, RABEP1, BANK1, DRD2, NKPD1, GEMIN7, CCDC82, MYO7A, KLHL35, PRKACB, LRCH1, TLR3, PATJ, GABRD, LAMA2, INPP5F, FZD6, MIEF1, RCAN3, RASD2, MMP7, PHETA2, PITX2, DDC, LAMP3, HSPG2, SLC7A7, TUBB4A, ADGRE5, PTPRN2, SCIMP, TP73, CNTNAP2, IQUB, ZNF365, SUN1, CALHM1, EXTL2, MTX1, AQP3, OXR1, H6PD, CASZ1, CNR2, CIMAP1B, IL18BP, FNDC1, SNX19, TPM3, CNN1, LCK, COTL1, RPS6KA2, FUCA2, APOC1, ARTN, FA2H, CLUH, PLEKHG5, NRM, PSTK, LRAT, DAPP1, UBE2D3, CBLC, LDB3, SLC25A27, RUNX3, APOC2, MAGI3, SYN3, KIAA2013, DDIT4, ALPK1, RIMS2, ASGR2, NCOR2, CNNM2, LAMB1, TUG1, P2RY11, ARL11, CCDC134, ZNF264, ZMIZ1, MS4A6A, CARD16, CD33, IL15RA, TSEN34, ITPKC, DLG2, TNFSF14, CACNA1I, PARK7, PKN2, MYH7, HHEX, BACH2, GATA3, PIP4K2B, NFIA, PODXL, ZNF440, CLP1, ESAM, MKI67, ID3, PLVAP, KLF6, TFPT, GFI1, CALHM2, PIK3R6, COL22A1, IFI44, APLP2, HTR2C, TRIM56, PDE10A, ANO7, SHMT1, AS3MT, MIB1, TFAP2E, THBS3, PLCE1, SHANK3, HTR6, LILRA2, IKZF1, PRX, ERCC6, CLN5, ENTHD1, FLNC, SH3GL2, SLC35F2, MTHFD1L, PDCD1LG2, NOSIP, YARS1, CYTH4, SSX2IP, MANBA, LEF1, OS9, POLR2F, MGMT, ACTA2, EP300, CD2, NTNG1, ZNF746, NOVA1, KIF1A, ZNF581, SCO2, SMDT1, ISYNA1, UNC93B1, TIMP3, AGAP2, CD3G, DAGLA, RNF19B, ZC3HAV1, NAGA, NT5C1A, RAB38, KCNB1, JPH3, CDKN2B, SLAMF6, NEBL, PMEPA1, SLC68A1, TET2, ACSL1, MS4A4A, APLP1, ZNF438, HSPB1, NCF4, NCAM1, ARSA, MCF2L2, TTLL7, NDUFAF6, VLDLR, IL6, BCL9L, IL22RA2, ABI1, UBE2J2, STK32C, LOXL4, SCFD1, PRMT6, TSFM, MYO1C, MBOAT7, SLA, CYP27B1, CHI3L2, CD5, ANKRD27, FTL, CDA, RALGAPA2, SRXN1, TCF19, INSIG1, PIK3CD, EYA4, RGS9BP, BCAM, NOD2, ENO1, CLDN7, KIF5A, FLOT1, PRTFDC1
Column: gkab987_supplemental_file.xlsx-UDGs_other_brain_diseases-Table_S7_A_list_of_236_UGDs_associated_with_brain_diseases_except_glioma
Caption: are brain cell markers, 373 are CSF associated genes and 94 are brain-specific proteins (**Supplementary Tables S1–S5**)  Click here for additional data file

Paper: PMC8728122
